Paper: PMC12602707
Source: Rummagene, which extracts columns of genes from supplementary tables. Genes are given as human symbols even where the study used another organism, and not in the table's order.

Column: 41467_2025_64833_MOESM1_ESM.pdf-0-Gene_name
Genes (20): ATF4 BNIP3 CAT CPT1A CPT2 DDIT3 FBXL22 FOXO1 FOXO3 FOXO4 GAPDH MAP1LC3A MUSK NCAM1 PEX5 PPP1R15A SOD1 SOD2 TRIM63 XBP1
